Paper: PMC5858959
Gene lists read by software from the paper's tables and supplementary files (Rummagene). Names were converted to human gene symbols, whatever the organism studied; row order is not kept.

Column: v1.xml-Table_2-Gene
Genes (11): MT-ATP6, MT-ATP8, MT-CO1, MT-CO2, MT-CO3, MT-ND1, MT-ND2, MT-ND3, MT-ND4, MT-ND5, MT-ND6
